Paper: PMC11925111
Gene lists read by software from the paper's tables and supplementary files (Rummagene). Names were converted to human gene symbols, whatever the organism studied; row order is not kept.

Column: KAUP_A_2437908_SM3290.docx-1-Target
Genes (8): COX5B CYCS NDUFV2 PPARGC1A PPARGC1B SDHA SDHD TUBB
